Paper: PMC10047736
Source: Rummagene, which extracts columns of genes from supplementary tables. Genes are given as human symbols even where the study used another organism, and not in the table's order.

Column: cimb-45-00171.nxml--Gene
Caption: was identified as a promoter of microglial cell proliferation, migration, and phagocytosis in culture (**Table 1**)  Molecular drivers of microglial early differentiation, migration, proliferation, and terminal differentiationBDNFCCL1CCL2CCL3CSF1CSF1RCX3CL1CX3CR1CXCL12CXCR4CXCR7DAP12G-CSFGM-CSFHDAC1HDAC2IBA1IL33IL34IL5INOSIRF8ITGAVITGB8MAFBMEIS3MIFMMP8MMP9NGFNOX2P2RX7PGRNRUNX1SALL1SALL3SCFSPI1TGFB1TREM2VEGFR1
Genes (38): ACKR3 AIF1 BDNF CCL1 CCL2 CCL3 CSF1 CSF1R CX3CL1 CX3CR1 CXCL12 CXCR4 CYBB FLT1 GRN HDAC1 HDAC2 IL33 IL34 IL5 IRF8 ITGAV ITGB8 KITLG MAFB MEIS3 MIF MMP8 MMP9 NGF P2RX7 RUNX1 SALL1 SALL3 SPI1 TGFB1 TREM2 TYROBP
